Paper: PMC9905846
Gene lists read by software from the paper's tables and supplementary files (Rummagene). Names were converted to human gene symbols, whatever the organism studied; row order is not kept.

Column: DataSheet_1.docx-5-RBM12B
Caption: (27), GSE111175 (28), GSE26415 (29), and GSE89594 (30). All transcriptomic datasets are listed in **Supplementary Table 1**  Click here for additional data file
Genes (114): ACTR6, AHNAK, AHSP, ALAS2, ANKRD12, AP2A1, APPBP2, ARHGEF16, ATL2, ATP6V0C, AZIN1, BCAT2, BCL2L1, CA2, CACNG4, CARM1, CCDC169, CD163, CD69, CD79A, CD81, CHRNB2, CNPPD1, CTSE, CUX1, DCAF12, DCUN1D4, DNAAF2, DOC2B, EPB42, EVI2A, FAM47C, FBXO7, G2E3, GABARAP, GGT6, GMCL1, GMPR, GPR146, H6PD, HIPK2, HOOK1, IDE, IGF2BP3, IGF2R, IGIP, IRS2, KBTBD11, KCTD12, KIDINS220, KLRB1, LMBRD2, LRAT, LY6E, MAST3, MBNL3, MIDEAS, MOB1B, MTCH2, MYL4, NFYB, NR3C2, NXPH4, OPTC, OSBP2, PATL1, PDZD7, POU2AF1, PRKCA, PSMC4, PSMF1, R3HDM2, RANBP10, RPS26, RPS3A, SELENBP1, SLC25A39, SLC4A1, SMAD3, SMAD4, SMIM11, SMOX, SNX16, SOX21, SPIN1, SPRN, SRSF10, STARD4, STRADB, THOC2, TIGD7, TM2D3, TMX4, TNFAIP3, TOMM20, TOPORS, TRRAP, TTBK1, TULP4, UBALD1, UBL3, UFL1, USP33, USP47, USP9Y, WDR82, YES1, ZMYND11, ZNF12, ZNF267, ZNF322, ZNF443, ZNF518B, ZNF701
